Paper: PMC11082260 (part 2 of 4)
Gene lists read by software from the paper's tables and supplementary files (Rummagene). Names were converted to human gene symbols, whatever the organism studied; row order is not kept.

Column: mmc9.xlsx-FLC_BasoEvsPolyE-Table_S4_DEGs_in_FL_in_vitro_terminal_erythropoiesis
Genes (595): FADS3, PRMT1, ORMDL3, BTBD2, ZNF618, TAGLN2, GPI, STAT5A, ISOC2, OAF, EEF2K, TSHZ1, EPB41, TMEM177, TIMP1, RPL13A, FRMD4A, CMAS, NEFH, ENG, SOX6, MACF1, TNS1, KIF16B, ARHGAP42, TRAP1, TMED3, PHOSPHO1, FSCN1, HEMGN, NCOA4, EP300, S100A10, RPL23, MAGED1, PISD, PUS1, TRIM15, H2BC5, SERTAD2, MRPL15, NT5C3A, PDCD4, MRPS6, CBX7, RIN3, CEMIP2, TRAF3, MICAL3, LRP1, GALNT11, JAZF1, ODAD4, HPDL, POGLUT2, CDKL1, POMGNT1, APOBEC2, G0S2, IFIT1B, TCP11L1, ARHGDIB, TPCN1, DCAF8, ZNF629, TMC5, LAP3, SORBS1, CPEB4, BNIP3L, MOCS2, ZC3HAV1L, ATG14, EPHB4, SLC14A1, GTPBP2, ABTB1, ESPN, CRYM, TCEAL4, STYK1, TIMP3, KAT2B, APOBEC3A, L3HYPDH, RNF19A, MCTP2, RSAD1, RABAC1, NME2, HDAC7, TBCEL, DMTN, RIOX2, TMPRSS9, CLUH, FBXL12, TMEM131L, METTL4, EXD2, SLC25A39, FGFR1OP2, TMPRSS13, PGAM1, MTMR3, AKAP1, ABHD4, ALDH1A1, HERC1, SHISA7, NTHL1, CRB1, MRPS23, HEBP2, EMC9, SPATA7, PLVAP, D2HGDH, TSTD1, DNAH14, NFKB1, SLC6A8, RNF14, H2AC14, KIF9, FAM89A, ARID3A, CORO1B, LRCH1, RAC2, FHL3, CDC25B, ARL4A, TUBA1A, HECTD4, TTPAL, RAB2B, DCTD, HMGN3, BTRC, TYSND1, APBB1IP, ADA, COCH, GSPT2, MARCHF2, DYRK3, H4C12, TET3, H1-2, IARS2, CCNJ, RPS6KL1, FOXO4, MRM1, IMPDH2, VAT1, AHCY, IFNGR2, ZFAND4, KIT, PHLPP2, STK17B, NIBAN2, COL23A1, TBC1D22B, PTPN7, PRKAR1B, TMEM86B, CKB, UBE2S, SLC27A5, NLE1, CDC42BPB, DNPH1, TMEM117, DNASE2, HBA1, RIPOR1, MANBA, KIAA0232, B4GAT1, BCL2L1, MAP4K5, KAT2A, CCDC22, MRNIP, ENTPD6, ARG1, AKAP19, ZFYVE1, BPGM, LZTS2, MECR, CD82, FLACC1, TBC1D25, SLC5A6, NATD1, TRIM58, JMJD1C, SLFN14, ME3, NPEPL1, CNN2, ARHGAP22, MKRN1, TSPAN5, TERF2IP, MED13L, PBDC1, SRGAP2B, SNX14, CFAP210, GYG1, AGTRAP, DTD1, ZNF202, TBC1D9B, KRT1, NMRAL1, APOC1, ACSL6, LANCL3, CDKN2D, DNAJB4, MFNG, CHCHD6, TMT1A, BEST3, ACY1, CD55, RNF11, RUNDC3A, ERGIC1, PPM1F, MARCHF3, CLEC16A, AMPD3, ALMS1, DOK3, MCRIP2, SEMA4C, TRIP6, PALM, BID, TAF4B, BEX3, TENT5C, TMPRSS4, CAD, WDR26, BACE2, ANKLE1, L3MBTL3, SRGAP2C, HBA2, MYC, NCKAP1L, H3C8, EPB42, TUBB1, GSKIP, METTL1, SMIM5, PRR12, PACS1, NHLRC4, ITPR2, HBE1, NSMF, MOB2, ALDH1B1, ABCG2, PNRC1, FAM131A, RSAD2, POLB, ISG20, DGLUCY, YOD1, H2BC9, SLC22A4, CCND2, AMPD2, UBXN11, GPSM2, NPM1, AKR1C3, FAM178B, ISCA1, RGCC, SQOR, EPN2, ART4, XPO7, G6PC3, SLC25A37, TGFBRAP1, SNURF, HBM, MRC2, OSBP2, CCDC71L, DYSF, HAGH, FHDC1, FAM124B, WDR77, RASA3, GRTP1, YIPF6, RRP9, MIF, CTSB, NOB1, ENDOD1, RB1CC1, CPQ, RBM38, ANXA11, FRYL, VPS37B, SRPK2, PAPSS1, CRACD, UBE2B, SLC12A9, MYZAP, TMEM185A, ZBED1, DUSP2, QTRT1, S100A6, GADD45A, MCCC2, NDEL1, OCIAD2, ID1, SMOX, NPM3, QTRT2, LDHB, H3C10, PRR5, R3HDM4, TNRC6B, MRI1, NTAN1, SNCA, PLIN3, TMEM158, WNK1, AAMDC, VPS18, SFMBT2, ZNF32, AGPAT4, MUC1, MAFG, PGM2L1, NRROS, ORAI3, HCLS1, CCRL2, SLC1A5, GRAMD1A, S100A4, GPR146, GALNT4, ZDHHC8, MICAL2, MACROD1, GRAP2, ARMCX1, DNAJB2, UBE2O, ABRACL, YPEL3, H1-0, TF, GPCPD1, PDE6G, MYT1, SLC2A1, SHLD2, TARBP1, ANKRD9, CASP4, HEXA, ATG4D, EBPL, TSEN2, GDF15, NME1, FRY, SLC16A9, FCGRT, PTGR1, ZNF711, NFE2L3, GNA15, ERMP1, ALDH3B1, PNMA1, VPS13B, FAM171A1, LRP10, LY9, CYSTM1, FBXO9, UBALD2, ABCB5, SRM, CASTOR2, KHK, CPVL, LTBP4, TIMCC, ABAT, TOP6BL, CCDC85B, VEGFB, MSRB2, CDK2AP1, NOPCHAP1, HMGN4, SRD5A3, PPP1R14B, ZNF385B, PIM1, AMT, UAP1, MAGEF1, ST6GALNAC1, FOXO3, ENTREP3, TNFRSF1B, GLRX, TMOD1, UNG, CCDC186, NME7, VILL, EMC10, FITM1, SESN3, KIF5A, SNRPN, ZNF362, PTK2B, NREP, RAPGEF2, MGLL, MAN1A1, MARCHF8, CMKLR1, UBE2H, DMAC1, DLK1, PARVB, SCAMP3, FAM89B, PATZ1, CNRIP1, CALCOCO1, BAK1, B3GNT8, BAZ2A, PLBD2, TMEM216, PRSS21, TAB3, ZNF496, MYBBP1A, SLC7A5, GABARAPL1, IL40, DPPA4, TRAK2, TRIM44, FBXO30, HBB, SMYD5, PDCD2L, PAGE2B, EPCAM, ISYNA1, PIM2, HNRNPA1L2, SLC25A15, PIK3R1, HLA-A, MAPKAPK3, EDIL3, FAHD2B, CMBL, DZIP3, TRIM23, KDM7A, CD63, ZNF205, RGS9, SP140L, GALNT14, SLC5A3, TMCC2, COMMD7, FLYWCH2, NUDT4, PTPRF, AQP1, HBG2, NOP16, MRTO4, ALKBH2, PCDH1, MYB, MGMT, ABHD14A, YPEL4, SEC62, CMPK2, CD59, RASSF5, SPTA1, CBX8, RILP, ZFAND5, SLC27A2, ANO6, HIBCH, ZMYM3, PSMB10, CNDP2, SLC19A1, SNX15, HEPACAM2, FPGS, GPT, WDR3, SLC6A9, PUS7, SERINC1, RINL, TCEANC, LRFN4, BTG2, DNAAF5, GRINA, ZDHHC17, RIOK3, VCF1, GSTM4, S1PR4, XG, S100A3, SORD, CCDC68, STRADB, MYLK3, CYP2W1, TTC39A, ACKR2, TMEM63B, HEMK1, TSPO2, ETS2, GDE1, TREML2, FBXO34, TMEM254, BMP2K, UBR2, SLC43A2, GMDS, LPCAT4, SWT1, MEST, CYB5R1, HDAC5, SYNGR1, ATOSB, IGSF3, PLEK2, SFXN2, STOM, SGMS1, REPS2, DCAF12, TOMM40L, MTSS1, CLIC2, PEBP1, ADGRA3

Column: mmc9.xlsx-FLC_PolyEvsOrthoE-Table_S4_DEGs_in_FL_in_vitro_terminal_erythropoiesis
Genes (634): SH3BGRL3, RWDD3, UBR2, WBP2, BBS12, KDM2A, BBOF1, FEM1A, SLFN14, MSI2, CAT, SUPT4H1, MAGED2, PIK3CA, MAP2K7, MARCHF2, TLK2, WNK1, TOPORS, AGPAT4, TRIP12, UBE2D3, RB1CC1, UBE2H, HBG2, RNF19A, FITM1, SMOX, ISG15, HSD17B11, DHX40, AMBRA1, STK17B, DAP, AKT1S1, NFE2L2, GAPVD1, SOD1, SLC25A37, CCS, PIM2, USP4, CHIC2, SLU7, PCTP, SESN1, NFE2, STOM, GID4, TMEM167B, FRMD4A, SEC14L1, FLACC1, CYB5R1, IP6K1, PNRC1, PBX1, TMEM63B, PPP3R1, CCDC71L, GINS3, XPO7, SEC62, RC3H1, PITHD1, GNAI3, PNPLA2, ARF4, KHNYN, DDI2, FAM53C, JMY, YIPF6, MAST3, OSBPL2, ASB7, SDCBP, SOX6, TEDC2, ARID4B, NCOA4, INO80B, HPCAL1, ARRDC3, FHIP2A, HBA2, SHLD1, TMEM50A, DDHD1, PRR5, ZNF655, HEPACAM2, RNF10, CREG1, ZGRF1, USP47, PINK1, LNX2, RASGRP3, FNBP1L, CHD2, NARS1, VPS28, BIRC2, ZC3HAV1, ATG9A, UBXN10, RNF103, KPNA6, UBALD1, KMT5B, CHST11, CORO1C, EIF2AK1, UBB, ASCC2, MAN1A1, TMC5, KRT1, ITM2B, SLC43A2, MARF1, SNCA, MED25, BCL2L1, KLC3, YBX3, DYRK1B, TGM2, ZMYND8, MARK3, GTF2B, ABCB6, GPBP1L1, ATP6V1D, PIM1, HEXIM1, CPEB4, WDR45, DNAJB4, NCOA2, BTG1, TAX1BP1, STX4, STAT6, ASB8, UBXN6, MBNL3, TNIP1, SLC16A1, PLEKHM1, FBXO33, ATOSB, MYL6, UBFD1, RAB5A, TSG101, ALDH5A1, SATB1, MAP1LC3B2, ADIPOR1, TRIM23, OSBPL3, TBCEL, FHDC1, BSDC1, HBA1, GDF15, USP9X, TMEM131L, UBAP1, AKAP13, DCAF8, SWT1, MICAL2, TNRC6B, CASP10, TERF2IP, HLA-A, HELZ, ZNF746, GMPR, CMTR1, PPM1A, ZNF471, RAB3IP, RANBP10, BPGM, TFDP2, PPME1, TRIM58, NECAP2, DNAJC5, PI4K2A, GSKIP, UBR4, UTP3, PSMF1, BAG2, PAGE2B, MED28, FUZ, GLUL, TXNIP, PLAGL1, DZIP3, SERINC3, POC1B, PIP4K2A, TBL1XR1, ZNF394, USP12, CYSTM1, HBQ1, CLCN3, TREML2, DPCD, RALBP1, ARG2, MYNN, TOR1B, ANXA7, YIPF3, EIF3J, CISD2, KDM5B, DCP1B, QSOX2, GPR146, FTL, NUP153, RIDA, GALNT14, CLIC2, CRNKL1, TMEM242, CASP8, DNAJC6, TAB3, PKN3, TPGS1, FBXL20, PHOSPHO1, SERF1B, ISCU, MOB1B, TMCC2, YY1AP1, PPP2R2A, MBD5, ACP1, N4BP2L2, OGT, PHLPP2, GPCPD1, PBXIP1, GABARAPL2, USP15, TFE3, SERTAD1, CD44, MAP1LC3B, SNX29, MAT2B, BRD4, EME1, NT5C3A, DNAJB9, PNP, R3HDM4, FKBP8, MACO1, FBXO30, CREBL2, KLC4, TENT5C, GFOD2, SLC1A5, MAF1, GARRE1, DYSF, ANKRD9, DYRK3, RBM33, RGS16, TMEM86B, MOSPD1, NSUN3, CLN8, ST3GAL1, CDKN2D, VPS13B, HSPA13, EP300, DENND4A, RUNDC3A, ULK1, HERPUD2, MTMR3, IFT20, FOXO3, MAGEF1, GUK1, COQ10B, MAD2L1BP, ARID3A, LRRC2, LPIN2, DNASE1, GOLGB1, ASNSD1, RAPGEF2, CASTOR2, CCDC28A, ARRDC4, SLC2A4, TMEM59, PDZK1IP1, RIMS3, BCL2L13, GCLC, BRD8, YPEL5, RAB2B, ART4, POLD4, ESPN, CHD9, DOHH, TMEM245, RNF11, USP7, ABHD4, DIPK2A, GADD45A, TMEM158, EPB42, ATG13, LYL1, DDB1, ARHGEF12, MBTD1, ZSCAN26, ZSWIM8, PIK3R1, ZNF451, MFSD6, TTPAL, STRADB, TRPV2, CTSB, DEDD2, EMC3, DNASE2, CA8, HAPSTR1, CDIPT, KIDINS220, CLEC16A, SIAH2, ACP5, HERC1, CREBRF, FOXO4, ISCA1, RILP, LGALS3, CRIPT, CLPX, CDK12, DPM2, GSPT1, SLC25A39, ARRDC2, ATOSA, GRINA, IFT74, MAX, BNIP3L, OAZ2, SECISBP2L, AP4M1, CNOT4, NATD1, DEPP1, SESN3, STX18, MTMR10, RFX3, ABTB1, BSG, BLM, CCDC186, EIF1B, ANKRD27, CDC34, GPLD1, SORBS1, RFFL, OAZ1, C6orf62, YTHDC1, TOP1, ZNF529, UBN2, RBM38, CEPT1, UBL7, ZNF653, MAP2K3, GMNN, PLVAP, KPNA1, GDE1, TAB2, MLLT3, NBR1, TBC1D22B, TSC22D4, VCF1, ACKR2, CITED2, CD55, ELOF1, MAPK1, FOXP1, CCNDBP1, VCPIP1, UBXN7, ARG1, ATP7A, MPP1, ZKSCAN8, SLC22A23, TMT1A, NFAT5, ELOVL6, ZFYVE1, B3GNT8, NDEL1, MOB3C, BEST3, LAMTOR5, KIAA1586, PABPC1, HBP1, IGF2BP2, MBNL2, MKRN1, IL6ST, TM7SF2, PFDN4, DGKA, GPX1, WDR26, KLHL28, FBXO7, CCNI, FIS1, CDKL1, ATP6V0C, UQCR11, PMAIP1, PTPRF, LRP10, ST13, CIRSR, HARBI1, TSSK3, TLCD4-RWDD3, YPEL3, SLC40A1, ATG14, ZRANB1, FBXO34, RGS6, KIAA0232, THUMPD2, FUCA1, ARL4A, ZFAND4, ZNFX1, BECN1, PTPRN, EAPP, FBXO4, BCAS3, CALCOCO1, DCUN1D1, KDM7A, NFKB1, DCAF12, FECH, LSS, PSME4, GLRX5, VTI1B, MORC2, BCL6, SMIM5, WASF2, RDH11, DAD1, BKGD, HAUS4, CNPPD1, CDC42BPB, YIPF2, NINJ2, TSC1, USP20, PCMTD1, PHF1, SERINC1, HIPK1, ZFAND5, SELENBP1, WDR20, SRSF8, BTG2, MRFAP1, GABARAP, KLHL24, OR2W3, ZNF778, E2F2, SIK3, ZMAT2, AKAP8L, ZDHHC17, XRN1, CYP4F12, RAB5B, YOD1, ITSN1, SPECC1, LANCL3, RIOK3, FRYL, ZNF217, AKAP9, KAT6B, UBE2B, SGMS1, POLR1D, RAP1GAP, ARHGEF37, STAM, AUH, LARP1, ABCC4, TBC1D17, BAZ2A, MXI1, ZER1, SLC14A1, PDCD10, TBC1D25, NPL, REXO2, PHF23, HPS1, AP1G1, MOAP1, BMP2K, TRAK2, SERTAD3, SPTA1, FURIN, NFIX, TCEANC, DPH1, SRRD, TSPAN5, PHF21A, SDE2, FBXO9, CTDP1, OTUD5, SAMD9, PTK2B, STXBP3, MAP4K5, B4GALT3, PCMTD2, NUDT4, HBB, RERE, YPEL2, ATG2B, PLEK2, FAXDC2, TMPRSS9, SERTAD2, RNF14, ARHGEF2, NPRL3, GABARAPL1, RIPOR1, PCGF5, IBA57, EIF5, PRDX1, ORMDL3, RIT1, FGFR1OP2, EZH1, TGIF1, BRD10, TANK, POLL, DMAC2L, FLCN, C9orf78, YPEL4, MFN2, ZNF23, JMJD1C, MSMO1, MARCHF3, RICTOR, SLC2A1, MARCHF8, DNAJB2, HECTD4, MICAL3, CREB3L2, USP38, UBE2O, EPB41, SEMA7A, RETREG2, ALAS2, HDAC5

Column: mmc10.xlsx-FLP_specific_up-Table_S5_Stage-specific_genes_in_FL_terminal_erythropoisis
Genes (851): MMACHC, ECHS1, FYTTD1, PDCD4, FKBP4, GOLIM4, BIVM, ZMYM4, METTL16, PKLR, HILPDA, ADCK1, IPO11, PTCD3, PTRH1, PDCD5, TMEM123, BCKDHB, HEATR1, IARS2, MTAP, SFXN2, FNDC3A, KNOP1, DNPH1, BCL11A, ZNF205, AKR1C1, SLC5A3, QDPR, NADK2, NR4A1, SULT1A3, ESF1, NR2C2AP, LAPTM5, BEX3, NDUFAF4, ME2, MRPS2, NIPSNAP1, POFUT3, PPP4R1, ACOX3, UAP1, CD63, AK2, ADSL, PDCL3, MT1X, ZNF609, NUDT15, RAP1GDS1, HS2ST1, SNX14, DHODH, ACADSB, PELP1, DERL3, SLC33A2, DNAJC2, NIBAN2, TOMM40, CKLF, ARPC1B, LMO4, GNPTAB, PLCXD1, ALDH3B1, MSRA, FAM178B, CAD, EIF4B, MIF, CRTAP, YWHAZ, C8orf33, ZDHHC16, AKR1A1, SETD6, IFT43, PTRH2, ISYNA1, CCDC6, DNAJC10, PGD, NLE1, FEZ2, XRN2, MRPL3, TPRN, ARHGEF1, CARNMT1, MTSS2, TRIB2, CST3, CHST10, COPG2, PPAN, CCDC85B, NOLC1, VPS18, GRTP1, GTF2I, PPA1, MIMS1, NAT10, ENKD1, POLR3D, METTL1, CCDC138, GLUD1, ESYT1, SCFD2, JUP, COQ8B, PTPN7, CERS6, DUS2, MTA1, RIOK2, UNG, RHOBTB3, NAXE, ARHGDIB, B3GALNT1, RRP12, IFNGR2, FHIT, RAB11FIP3, ORAI1, NOP10, POLRMT, RRS1, DHCR7, TRUB2, NOP58, DBI, SINHCAF, DCAF13, SCRN1, SURF6, HSD17B8, SCCPDH, CANX, PBDC1, SMN1, SUOX, CNDP2, TOP1MT, SERPINB1, TFAP4, YDJC, ENTR1, PER2, SLC25A33, RRP1, TMEM97, MRPL15, ANKRD16, NME7, ALKBH2, SNAPC4, GRB10, HEXA, CLUH, MYB, NECTIN1, DGKA, ZSWIM7, PDF, ZMYM3, NFATC2, SUPV3L1, PCNX4, PMS1, MPV17, KDM2B, PRKACB, SCRN2, XPO5, CRACD, CKB, TMED3, ZNHIT3, POLR1B, AIMP2, ICAM2, GSTM2, COA7, RBM28, CSRP1, EIF6, FXYD5, METTL26, GLRX, EPCAM, PLD1, PLIN3, EHHADH, DPH2, GALNT11, FRAT1, ZZZ3, SLC25A15, DCTD, CNRIP1, GCSH, SNRPN, MTFP1, BSPRY, FASTKD4, TRIT1, MRI1, TLE1, NOP2, NIPSNAP2, LDHB, CCNB1IP1, TAF1A, TIMM9, TSR1, FBLN1, POLR1A, RPL22L1, TMEM205, HMOX2, PDIA4, ACOT1, PDCD11, ACOT2, RNASE1, ACY1, MRPL4, EXOSC5, MAGED1, DTNBP1, BMS1, GALNT2, PKIG, ENG, ARRDC1, BID, C8orf82, TOMM20, PPP1R14B, SLC39A4, MARS2, TRMT1, DYNC2LI1, PGRMC1, SLFN11, ZFP41, DRAM1, IMPACT, TRNT1, SRM, OPN3, SFXN4, TRIP6, DIMT1, PKN3, FCGRT, TP53RK, CHLSN, NUCLEOLIN, ATIC, SCO2, ZNF395, CPNE3, VGLL4, GATD3, FSCN1, CCDC50, IVD, EBPL, PDPR, LSM7, RPL13A, AK6, TAF1D, PGAM5, NT5C2, COQ4, ELP5, GPI, ATAD3A, ALDH18A1, EMC10, RFX7, FAM3C, ZNF512, SETDB1, STAT5A, COMMD7, KCNH2, MAP4, HSPD1, SEH1L, TRAP1, MGMT, MAK16, GNL3, SCAMP3, RNPEP, CD81, BLMH, DLK1, TMEM141, VPS37B, CYTL1, ERI3, TTC27, SLC12A6, CDK4, AGFG2, FBRSL1, IMPDH2, CHD3, LYPLA1, NTHL1, POLR3E, NOTCH2, PARP4, ATM, ALDH1B1, BUD23, METTL8, BTBD2, RSL1D1, RNF216, CHKA, CTSC, ITPA, LRPPRC, MYBBP1A, SMS, TARBP1, WDR43, PUS7, EZR, PEBP1, MOCS2, DMAC1, TRIM25, POLG2, PRKCQ, PEX10, SORD, DPP7, FAM156A, COPRS, ZBED1, B3GALT6, NHP2, ZBED4, LRRFIP1, ACTG1, NME2, HMGN3, EEF2K, PARL, NAGLU, PCCA, DHX37, BOD1, MRPS23, ENTPD6, MGST2, ETHE1, RPAP1, S1PR4, SMYD5, PTCD1, ABRACL, CREB3L4, ALDH1A1, MLLT6, ANKRD42, GTPBP3, UTP4, CAMKK2, IDH1, NIFK, PNN, AP1S1, DPAGT1, ENO1, PPIF, PPT1, SYNCRIP, FAM120C, TRIM8, L3MBTL3, URB1, HPDL, GNA15, CASP6, SARS2, PICK1, LRRC8D, HDHD3, LAP3, TMEM219, GCHFR, BAG2, URI1, MRPS12, PRAF2, IPO4, FLYWCH2, DUSP23, SGPP1, TIMCC, PPRC1, NOP14, RNF44, EIF4EBP1, ABL1, ADH5, TMEM161A, COG7, LIG3, IFT172, RRAS2, DTD2, THAP4, EXOSC7, C20orf96, MRPS25, CLGN, KIF2A, EEF2KMT, FASTKD2, RRP1B, SELENOH, CDK6, NME1, TAMM41, ARHGAP15, DOCK8, MAGEF1, NME6, SRGN, ADGRA3, GTF2H2C_2, TXNDC5, SLC16A10, DTD1, AGK, LIMA1, PIP4K2B, NAA25, ZDHHC18, NOP16, APBB1IP, PPP1R16A, PES1, NDUFAF2, RYK, MAP2K5, UTP20, SYNGR1, TEX10, AGTRAP, INPPL1, GFPT1, BDH1, HDAC7, LMNA, RANGRF, ANXA11, MRPL12, SLC16A9, QTRT1, GBE1, TBC1D1, PEMT, TMA16, CNOT7, DNAAF5, GMDS, MRPS35, IMP4, CTPS2, LDHA, LIPA, TCOF1, AP1G2, NOB1, NARS2, KLHL23, PARP16, MFNG, CD320, WDR77, ITFG2, NAMPT, RRP9, MRPS6, SLC25A13, EARS2, NT5C, MRM1, NIT2, PTGES2, B4GALT2, ZNF593, THEMIS2, SMYD2, ABHD14A, OGFOD2, PMPCA, PIEZO1, PUS1, PREX1, UBQLN4, RAVER2, SCARB1, RHOG, ABHD14B, SHPRH, APOL4, AMPD2, FABP5, MTSS1, DCTPP1, NPM1, RIN3, REPIN1, TMEM164, TNFRSF19, GAR1, PHF6, ZSCAN9, IFNAR2, FBL, RREB1, AKR1B1, RMND1, SCLY, TATDN1, MIPEP, ERLIN1, PRSS57, WDR36, AMT, TGFBRAP1, G0S2, PDSS1, DDX51, CPVL, GSDMD, ATP5MC1, TP53BP1, NTPCR, ATRN, DSTN, NFRKB, MIX23, PRMT5, SIN3B, CCNJ, SNURF, NAGPA, BCL7C, PGLS, HEBP2, TWF2, CNN2, METAP1D, CENPV, ZNF581, SLC9B2, TIMP1, MUC1, TIMM13, MAGEH1, CSK, GTF3C4, EMP3, AHCY, TPCN1, G6PC3, ACAA2, BIN2, SULT1A4, CCDC112, VMA22, APOE, AFMID, ATP7B, GPT, PHB1, CCDC51, ADGRE5, WDR3, NCKAP1L, APOC1, MSTO1, RWDD2B, FLYWCH1, SMIM10, RPF2, NPM3, ATAD3B, DOK3, CCDC169, RAC2, GPATCH4, IBTK, MTG1, DDX56, DPH5, HYPK, FPGS, PYGB, POP1, CDK2AP1, CNKSR3, FXN, ANGEL1, GSTM4, MECR, INTS10, NUDT6, MSN, TBL2, WDR12, GALE, RDH13, PFKFB4, KCTD15, ERLIN2, PRRC1, WDR89, GEMIN5, PWP2, ARF3, NKRF, WDR75, RBFA, PIP5K1A, EHMT2, DCTN1, GEMIN4, GORASP2, DFFB, RXYLT1, SERPINB6, PDCD2L, NFKB1, ELK1, PMVK, DGLUCY, NMRAL1, RMDN1, SLC39A8, CBR1, DUSP2, HGH1, MEST, URGCP, PM20D2, DNPEP, NT5DC1, NREP, PSMG4, PFAS, RUVBL1, PRKAR1B, PINLYP, NUDT3, SCARB2, PSMB10, CUTA, NDUFAF6, VEGFB, MLEC, TBC1D14, AKR1C3, SLC19A1, GATB, PCYT2, WDR41, MYC, FRAT2, OCIAD2, RSAD1, POLB, ATN1, MARCKSL1, CMSS1, ST6GALNAC1, SNAPC1, ALG8, MRTO4, AP1AR, ITPRIPL1, NRROS, TRAPPC6A, ERF, ACTR1B, PRKCI, FBXW9, WDSUB1, MRPS26, ZNF362, METTL13, LRFN4, IFT46, PON2, MON1A, ERGIC1, ADO, PRMT1, WDR74, RIPK2, HCLS1, LEPR, PYCR1, NAT14, CPQ, PRR12, IGF2BP3, SPIN1, TMSB10, DHX33, TCEAL9, NGLY1, DDX10, DALRD3, LYRM7, ECE2, MAPKAPK3, NUFIP1, CHCHD4, PRUNE1, PATZ1, CPT1A, ISOC2, DES, ZMYM2, LIMD1, ADSS2, PAICS, DNMT3A, ALKBH7, FBXL12, RPUSD2, PGAP2, HNRNPA1, HSD17B12, TOMM34, TTC3, THEM6, HGSNAT, TSEN2, SLC5A6, EML3, COQ8A, TRMT11, SUCLG2, UBE2E1, NME3, PEX6, PLXNA1, HDAC10, RPUSD4, EML4, TTC19, PEX1, SRD5A1, LACTB, ZNF629, SMIM19, TRIM44, KAT2A, FAM89A, MYD88, TCEAL8, HSPA9, LRP5, NOPCHAP1, GPD1L, PGAM1, B4GAT1, CCDC86, HMGN4, RASSF5, TRIM65, CNPY3, BCAT2, USP36, ABRAXAS1, SUSD1, SLC27A4, FAHD2B, MCRIP2, YEATS2, LTV1, MGST1, PITPNB, MRPL24, PKN1, ZNHIT6, DVL1, CHCHD10, MAN1B1, QPRT, CDCA7, NOL6, EPHB4, ERMP1, TMEM14A, PABPC4, MGA, CRTC3, LZTS2, ATP5MC2, PRDM4, CAVIN2, CLNS1A, C1QBP, PUM3, PISD, TAF4B, PRKRA, MACROD1, ALDH4A1, ENTREP3, ECHDC1, TAGLN2, SMIM11, RNH1, VAT1, NAT9, MVB12A, IGF2BP1, BCAT1, GNPDA1, TSPO, POLR1C, MRRF, EPDR1, SMARCA2, DIS3L, MRPS17, AKAP1, MCCC2, LYAR

Column: mmc10.xlsx-FLP_specific_up-Unnamed_3
Genes (1369): JAK2, APPL2, WASF2, KDM5A, TPGS1, NRBP1, TMEM167B, TBC1D22B, ZNF385B, NFAT5, DDB1, PNRC1, PIGQ, TMEM131L, ZRANB1, PITHD1, POLD4, BAG1, BTG1, NELFE, GPATCH2L, HPCAL1, PCED1B, AMPD3, EZH1, SLC2A1, CDC42BPB, IFI6, AK9, GRINA, TNS1, ARG1, R3HDM4, MOB3A, TUT7, RELN, RETREG2, TVP23B, VPS11, MFSD2B, KLC3, SAMD9, SH3BGRL, ZNF304, SLC14A1, PIGC, FEM1A, SYF2, CGRRF1, AKAP8L, TLCD4, C9orf78, TLCD4-RWDD3, ADIPOR1, STAM, MAD2L1BP, CHIC2, WASHC2C, METTL22, CHST11, GADD45A, TBC1D20, TNRC6B, ZBTB43, NEK7, TRAPPC8, RBM33, KLF3, SOFU1, RO60, STAU1, RRAGB, ZC3H11A, KANK2, HK1, ANKRD9, GGPS1, VCF1, GABARAPL2, CRB1, IGF2, CHID1, SOX6, STX7, PIP5K1B, ZNF217, AAMDC, BLOC1S2, USP24, RAP2A, POLR1D, CHP2, KDM6A, TRIM58, MIMS2, ZNFX1, TSC1, WIPI2, CAPN5, YBX3, KDM2A, HBE1, PICALM, MBNL2, GSKIP, EPB41, HCCS, WDCP, GRIPAP1, SLC22A4, TATDN3, GIGYF2, UNC45A, LANCL3, MST1, ZNF24, BSG, ZNF322, AP2B1, FBXO30, GRHL1, FAXDC2, COQ10B, ZSCAN26, TMC5, SELENBP1, STAG2, SLC18B1, TGM2, ASB8, SDSL, ZMIZ1, ELL2, CEPT1, BAZ2B, TCTA, MYL12A, ATP6V1B2, DDX3X, INO80B, CALCOCO2, TESC, TOP1, TTC33, UBXN6, BROX, YIPF4, RILP, PLBD2, STX18, ZMYM6, SECISBP2L, ISCU, LNX2, EMC3, ATG14, CUL4A, PRR5, XIAP, FOXN3, GPCPD1, TREML2, MRC2, RIDA, YY1AP1, ANXA7, BACH1, VCF2, C11orf71, GTPBP1, ATP6V0C, FAM204A, PPP2R2A, OSBPL6, DDI2, ACOT8, BCL2L1, EPG5, SHOC2, UBE3B, GHITM, AKIRIN2, NIPBL, ENDOD1, C11orf21, CDC42, H2AC13, STK17B, ATP7A, PPP1R15A, MAP1LC3B2, PNPLA8, RUNDC3A, MICAL3, BRD4, PMM2, RNF7, GLUL, BEST3, WDR26, ATF7IP, GPX1, CRADD, TUFT1, RAB11B, CMAS, ARHGAP42, ATG13, TMEM183A, DNASE1, CIRSR, CLCN2, GFOD2, IFT52, ARL4A, ARHGEF37, NUB1, GPKOW, MXI1, PCTP, FGFR1OP2, CDC37L1, FDFT1, MOB1B, TAX1BP1, PMAIP1, AKT2, ATP6V0E1, ARL6IP5, SRRD, SRGAP2B, FKBP8, JMJD1C, CHMP2A, ALDH5A1, RORA, MED21, H2AJ, EIF5, OTUD5, MXD4, DNAJB9, ELOB, PRPF18, DNAJC6, GTPBP2, ZFAT, FBXO33, MAGED2, BBX, CMPK2, FKBP1B, CTBP2, KDM4C, UBB, STAM2, WDR20, SCARF1, POLL, ASAH1, CDH1, RIOK3, MBP, ANKRA2, CCDC174, AHSP, CLIC2, RWDD3, SAR1B, NECAP2, DNAJC28, XPO7, COX6B1, TXNL1, TFE3, GNAI3, TMEM242, WDR81, KLHL28, RRAGA, KAT6B, RNF123, FBXO8, PLEKHM1, STX16, IRF3, RESF1, FOXJ2, OSBP2, WNK1, STOM, DYRK3, SELENOP, ARID4B, SPECC1, IDS, ZNF175, XPR1, PPME1, CRNKL1, PSAP, HDAC5, PLEK2, HYOU1, RABGAP1L, CD74, FZR1, DDX17, USP15, RUSF1, PNP, PDCD10, MYNN, SERINC1, ZNF493, GRAP2, GALNT14, FOXO3, KDM7A, SOD1, ENTPD5, SDE2, UBR2, WHR1, TMEM59, TERF2IP, IL40, TLN2, NPL, SKP1, KPNA4, PI4K2A, PTPN4, RCOR3, ANKH, PEX26, TRPV2, DPH3, KLHL12, CLK1, AKAP7, BNIP3L, RTF2, UCP2, USP9X, ZSCAN22, DPM2, CISD2, HEPACAM2, YJU2, BSDC1, GARRE1, USP19, NEIL2, KPNA6, YOD1, IFIT3, MAST3, SLC1A5, KCTD20, TBC1D25, NTAN1, ARHGEF12, IKBKG, OXSR1, MCOLN1, COA8, SLC25A38, CRBN, TOX4, ZSCAN2, RICTOR, LTO1, TMPPE, PPP3CB, CR1L, MTURN, CA8, GBGT1, TRMO, SUPT4H1, HYAL3, ATOSA, CREBRF, XRN1, CHD9, CLK4, GYPE, AGFG1, UBL3, SERTAD2, CNBP, USP7, MBNL1, USP8, NAP1L4, RAB3IP, NAPB, ZNF580, FCHO2, CHPT1, IRS2, OGDH, MOB2, ABTB1, NCOA2, SQSTM1, IRF9, DNAJC5, ACBD4, YES1, CPEB4, PSMF1, GID4, CDC27, ERMAP, LSS, VAMP7, ATG2B, SH3GL1, ST7, ZNF471, DZIP3, KMT5B, CASP9, HNRNPK, DYRK1B, UBE2K, EIF4G2, TFDP2, DCLRE1C, ANKRD49, ZNF844, MACO1, C6orf62, RSRC1, FBXW4, RBM7, TRIP12, KDM5B, PIM1, CHMP5, TMEM115, ILRUN, CDC34, CDYL, GPBP1L1, ARID3A, OR2W3, SNX3, PGM2L1, CSNK1A1, MIEN1, NARS1, ZFYVE27, C3orf62, RNF103-CHMP3, FGF5, CLCN3, TBL1XR1, MTMR14, ZNF746, H2BC21, TIMM23, RPGR, TFRC, STRN3, TNXB, SNRNP27, ORMDL2, MOSPD1, ZSWIM8, PAIP2, STK11, DCAF11, ZDHHC17, CLN5, NUCB1, TAB3, MZF1, ZSWIM3, HARBI1, MAP1LC3B, SERTAD3, ERCC6, ABCC5, SLC40A1, MBD5, CITED2, GOLPH3L, SPOP, FBXO48, KIAA1586, KHNYN, TOPORS, BAG6, MED13L, CD59, AKT1S1, ACSF3, VCPIP1, SMIM1, ZNF585B, SCAF4, CYSTM1, MOB3C, STX4, PCMTD2, ZMYND8, CYBRD1, KIAA0232, TMEM50A, HBQ1, DIPK2A, LAMTOR5, STAT6, TTC17, DERL1, ABHD4, CD2AP, TAF7, TMT1A, MYLIP, CYB5R1, RANBP10, COX7B, TFPI, MEF2C, NPIPB4, PRDX1, RPIA, FNBP1L, ATG4D, CYLD, ARMC8, AK7, TALDO1, FURIN, SEMA7A, CHST2, CHURC1, SEC62, GYPC, ALAS2, BPGM, GAB1, UBE2H, RGCC, ABAT, MAN1A1, BLCAP, TMEM9, C1D, AGO2, YTHDC1, FRMD4A, USP38, ABHD5, SLC25A39, UBXN7, ROGDI, UBALD1, MPP1, MAF1, RAMAC, CDKN2D, VPS37A, SNX29, MTF1, ATP6V1E1, TIMM23B, AGAP4, RBX1, CORO1C, MAP4K5, TBC1D23, STXBP2, RC3H1, TSC22D4, STMP1, FIS1, BMP2K, ARRDC2, NGRN, DDX6, TIAL1, RRP8, CD55, NATD1, ATP6V0A1, HERC1, SLC25A37, ACP5, FYRD1, CMTR2, TAL1, NR1H2, HBA2, AMBRA1, GOLGA4, SRGAP2C, C4B_2, H2BC5, CCDC117, QSOX2, INVS, EXOC3, PDCL, RBM18, UBQLN1, ZNF564, RAB3IL1, CLDN15, RC3H2, OAZ2, CHD2, PDK2, OGT, TTC32, PPP1R3B, STK17A, ZNF655, GCC2, PPP3R1, VPS26A, OTUD7B, SLC22A23, CAT, MKLN1, RFFL, B4GALT3, MINPP1, BBOF1, STXBP3, CR1, EP300, RABGGTB, FRYL, RFX3, IFT20, HEMK2, PTEN, PAGE2B, ZNF587, USF3, FAM131A, ASF1A, SYVN1, PIP4K2A, ZBTB7A, PET100, RBM5, MICAL2, MED25, PPP1R9B, UBE2F, ERP44, ANKRD61, H2BC26, TXNIP, UBL7, SPAG6, RGS6, PPP1CB, GPR146, CASP8, FLACC1, TSPAN5, HSPA13, RTCA, YPEL2, CNPPD1, SNCA, FAT1, OSER1, WDR59, MAT2B, MINDY1, SLC35E2B, ASB7, CDC16, MR1, EHD1, ID2, PSME4, LYL1, SLFN14, DENND4A, ZMAT2, DAZAP2, CCNDBP1, SEL1L, NFIX, HIPK1, ARRDC3, MARCHF6, LARP1, GSDMB, DNAJB6, FBXO34, GLRX5, ZFAND3, ZBTB22, UBE2V1, SEC14L3, NFE2L2, NAPEPLD, TTPAL, PIK3CA, PPOX, RSRP1, CDKN1B, VPS13B, ARG2, HIF1AN, SNTA1, IFI30, DYNLRB1, SPSB3, MAP3K8, RERE, CTSB, ITPRIP, ATG2A, RAP1GAP, DDHD1, AKAP9, ACP1, PNRC2, PABIR1, FASTKD5, TXNRD2, SLC43A2, MARCHF8, PNMA1, GALNT4, RALGDS, ZNF451, NT5C3A, C6orf89, ZKSCAN8, MYL4, OGA, CHPF2, KLHDC2, FOXO4, APOBEC2, DUSP11, EPB41L4A, TPRG1L, IFITM3, AKAP13, NUP153, IP6K1, SLC30A1, TSNAX, CALCOCO1, CLK3, HECTD4, DOHH, NEDD4L, RNF19A, MED28, RAB10, UQCR11, POLR3C, DRAM2, PHLPP2, TMEM9B, TM7SF2, SSBP3, CREG1, TMEM86B, FAM20B, PIGBOS1, CCDC71L, ITPR2, ZFAND6, GPLD1, TCEANC, PIK3R2, ASCC2, SNX13, ESPN, ZNF805, TAOK3, CNOT4, TPST2, ISG15, ATG4A, BRD8, RFESD, CSDE1, KSR1, SATB1, UBN2, SEC14L1, AGPAT3, UBE2B, CCDC28A, ISY1-RAB43, BCL2L13, BRD10, TOR1AIP2, FITM1, ZNF653, GOLGA5, SPAST, SRXN1, BTD, BRWD3, ZER1, HLA-B, RABAC1, TFPT, HERPUD2, HMBS, RAB9A, TAB2, DCAF8, RNF10, MACIR, GOLGB1, MEGF9, GSPT1, LEPROT, TSPAN7, BAZ2A, ZNF776, YIPF6, IBA57, DDIT3, IFT74, MSMO1, AP4S1, ZNF383, AP1G1, NECAP1, SLC7A5, TTC1, ZNF790, NSUN3, JMY, PRDX5, COPZ1, SNX15, ODAD4, ASH1L, PCNT, UTP3, ACTR10, MAPK1, TRIM59, ANK1, TRIM23, ATP6AP2, OPTN, PFDN4, TRAPPC3, PNPLA2, SYNRG, GDF15, MAN2A1, NFE2, BABAM1, SLC25A42, RETREG3, CDC26, CTDP1, SUDS3, MYL6, S100A10, ARF1, NIPAL2, WHAMM, USP32, MTMR3, MRFAP1, CFAP210, TOR1B, MORC2, RAB2B, MYO18B, ZC3HAV1, ZFAND5, PLCL2, HBM, MKRN1, EIF3J, C1orf105, TRIM52, SUPT7L, CRKL, EIF1B, ANKRD13C, PEX2, FBXO9, MGME1, BTRC, NAPG, RAB4B, COX7A2, AGER, DESI1, CCS, ZNF778, DCP1A, KDM5C, ZFYVE1, SMIM5, ETNK1, BIRC2, SUGT1, NLK, HBG2, STK38, HELZ, EPN2, ASNSD1, FBXO7, SPTA1, FAM222B, E2F2, H2AC25, RNF11, BCAS3, IST1, LPIN2, ADAT1, WBP2, FBXL20, EPSTI1, NCEH1, PPP2R5B, ARID3B, CSGALNACT2, ARAP1, CCRL2, ZFP36, CREB3L2, RSU1, ATP6V1D, RNF14, DYRK1A, YIPF3, IRGQ, CCNI, TF, ZNF800, CDIPT, RLF, SECISBP2, ABCG2, SEC14L4, STX6, MYT1, VTI1B, LRRFIP2, PLVAP, ORMDL3, HBD, AFTPH, RCL1, PABPC1, DCAF12, TESPA1, SUCO, EPB42, CRIPT, MTPN, ZSCAN21, ZBED6, GABARAP, RNF139, NDEL1, HPS1, CD44, CCDC91, TMBIM6, PBXIP1, RANBP9, SREK1IP1, HBA1, PHF21A, LRP10, ACTRT3, PPP1R11, SNRNP35, KLHL24, ZNF225, GAPVD1, PANK3, RSAD2, AKIRIN1, SON, SH3BP5L, RAB5B, TANK, ABCB6, CPLANE1, ATOSB, SLC24A1, ARF4, FECH, TMEM212, LYSMD3, OAZ1, NCOA4, REXO2, RBM8A, EAPP, RNF146, MORC3, GUK1, PI4KB, RXRA, RHAG, ZBTB44, STRADB, DCP1B, FHDC1, MTMR10, H2AC15, RGS16, KIAA1191, ISCA1, SERINC3, MARCHF3, RMND5A, AGPAT4, RIPOR3, DCTN4, GYPB, SERF1B, APPBP2, SUPT6H, PPP1R10, SP4, NINJ2, LRRC8A, SWT1, ZNF143, EIF2AK1, ZNF3, TSSC4, SERPINI1, GALNT5, BBS12, ART4, HIGD1A, CDKL1, CTDSP2, SORBS1, BRAP, CREBL2, RNF115, AFF1, LGALS3, RAB21, HECA, ITM2B, ZNF529, TMPRSS4, PUM2, ARIH1, ARHGEF2, GOLGA2, UBE2D3, CASTOR2, BKGD, MT1G, CDK12, ELOF1, PTPRF, NPIPB5, KRT1, SMOX, SESN3, MFN2, DMTN, ELMO3, MAP2K7, ARB2A, MIGA2, GOSR2, FLCN, YPEL3, KEL, FAM53C, TSPAN32, NDST2, GABARAPL1, DNAJB2, FAM149B1, ST3GAL2, MSI2, SEC24C, FEM1C, POC1B, IFIT1B, TMEM245, TFR2, PCGF5, SLC36A1, CCDC90B, INAFM1, ASAP1, RALBP1, CLPX, ATP2B1, TBCEL, DHX29, NPIPB3, NPRL3, PINK1, SAMTOR, UBAP1, TNIP1, TSPO2, DPCD, KPNA1, AUH, CASP10, UBR4, SCYL2, VPS28, RIT1, PPP1R15B, GCLC, KLC4, SNX16, FOXP1, PPM1A, HAGH, HBP1, TSG101, ZNF671, YPEL5, DPF3, RRP15, CCPG1, WDR45, GATA1, SLU7, DHX40, DNAJC16, SP100, UIMC1, RAB8B, TENT5C, WDR48, ZNF19, SH3BGRL3, KRCC1, SRSF8, ZNF79, PYCR2, PTK2B, NARF, BRAF, GDE1, LZTFL1, ELOVL6, GOLGA7, MAX, RAB6A, AIRIM, LENG1, SLC6A19, UBXN10, FBXL4, SIAH2, OPA1, TIMM29, MAP2K3, PEX19, ZNF226, ITLN1, TFIP11, PBX1, ULK1, ABCC4, DCUN1D1, RAB5A, COPS2, CCDC186, NAPA, PIK3R1, USP47, TBPL1, SLC30A6, USP20, MAN2A2, ANKZF1, STK16, SLC6A8, VRK3, HLA-E, OSBPL2, LAMB3, ZNF772, FZD5, C12orf60, CRTC2, EOLA2, SLC2A4, ZSWIM1, SDCBP, AKAP19, C5orf63, NBR1, TCP11L2, ZNF484, TMCC2, AGAP5, ATXN3, CASC3, ZFAND4, HMBOX1, ATG9A, PCMTD1, BLOC1S6, MED16, PIK3C3, USP12, ITSN1, YIPF2, JKAMP, FBXL3, POC1B-GALNT4, TLK2, CMTR1, CHP1, ABCB7, DAP, BECN1, PPP6R1, DNAJA2, ZNF17, PIN4, SENP7, NUTM2B, PHF8, IGF2BP2, TMUB2, HSD17B11, MOAP1, ZHX2, ATF7, C4B, PIM2, STX17, C2CD3, MARF1, HNMT, ZBTB48, RMDN3, TUBA4A, UBFD1, UBA3, PTPA, ARID4A, PAPOLG, FTL, ZNF264, RAB18, RAD23A, ACTR1A, HAPSTR1, GNL3L, SGMS1, YPEL4, RBM38, INPP5K, GTF2B, WDR13, FUCA1, UBALD2, BBIP1, N4BP2L2, RB1CC1, RDH11, PRDX6, RHBDD1, TANGO2, RNF103, C14orf119, YBX1, SESN1, RBM41, BBS7, PTTG1IP, MFSD1, ZNHIT1, SAT1, CLPB, RAPGEF2, ST3GAL1, ZNF394, GMPR, XK, DEDD2, USP4, ASH2L, MARK3, CDK17, PAN3, SHARPIN, DNASE2, TMEM63B, SLC16A1, CHMP1B, USP33, DNAJB4, SELENOK, KIDINS220, TRAK2, ADD1, BPTF, MBNL3, CLN8, LAMTOR1, CLEC16A, UBE2O, GCDH, CILK1, LIPT1, TET3, CREBBP, SHLD1, FPGT, GMPPA, ETFBKMT, MMADHC, DCAF6, ARRDC4, STX5, HLA-A, KDM4B, KLF1, EAF1, TSPAN31, DAD1, FHIP2A, BLVRB, BTG2, MARCHF2, PHOSPHO1, FBXO28, C1GALT1, ANKLE1, TMF1, MEF2D, TUBB1, TRMT1L, SERTAD1, DSTYK, TBC1D17, MED13, HEXIM1, SIK3, NHLRC4, NUDT4, SVBP, HEATR5B, TSSK3, ZMAT5, TMOD1, FAM229A
